Paper: PMC11389250
Gene lists read by software from the paper's tables and supplementary files (Rummagene). Names were converted to human gene symbols, whatever the organism studied; row order is not kept.

Column: 13287_2024_3906_MOESM1_ESM.docx-3-Gene_symbol
Genes (42): CD44, COL4A1, COL4A2, COL4A5, COL6A3, CSF1, GNG12, ITGA5, ITGB1, LAMA1, LAMA2, LAMA4, LAMB1, LAMC1, LAMC2, PSMA1, PSMA2, PSMA4, PSMA5, PSMA6, PSMA7, PSMB1, PSMB2, PSMB4, PSMB6, PSMB7, PSMB8, PSMC2, PSMC3, PSMC5, PSMC6, PSMD1, PSMD12, PSMD13, PSMD14, PSMD2, PSMD6, PSMD7, RAC1, RPS6, THBS1, YWHAZ
